Paper: PMC2789691
Source: Rummagene, which extracts columns of genes from supplementary tables. Genes are given as human symbols even where the study used another organism, and not in the table's order.

Column: GSMA_MS-Figure_3.xls-Figure3D-Gene
Caption: Excel workbook, Cheadle et al. – 2D GSMA asthma dataset versus Pathways gene lists - z score matrix for Figure 3, also gene specific difference values for the human asthma genes for Figure 3D
Genes (65): CCL1, CCR5, CCL18, TBX21, FCER2, CCL2, IFNG, JAK1, IL3, CSF3, IL10, JAK3, CCL24, CCL17, CYSLTR1, XCR1, CCL4, CCL20, CCL13, CSF1, IL19, FOS, IL4, CCL5, IL6, IL1B, IL12A, CCR7, PDGFB, CSF2, CXCL1, CXCL3, IL12B, IL18, CCL7, CCR3, XCL1, IL16, LTB4R, IL13, CCL19, IL2RA, GATA3, IL9, FCER1A, CXCL8, CCL3, IL18R1, CCL8, IL12RB1, CX3CL1, IL1A, IL4R, YY1, LTBR, IL15, CX3CR1, CXCL2, IL12RB2, CCR6, CCL22, CXCR2, CCR2, IL2, STAT6

Column: GSMA_MS-Figure_4.xls-IRIS_gene_set-B_Cell
Caption: Excel workbook, Cheadle et al. – 2D GSMA asthma dataset versus IRIS gene lists - z score matrix for Figure 4
Genes (70): DDOST, B4GALT3, SEC62, PLPP5, FKBP11, EIF2AK3, TRAM1, PAX5, UBE2G1, EZR, BLNK, RALGPS2, GNG7, DTNB, MT-ND6, MAN1A1, FCRL5, BMP8B, EAF2, CD79B, FCRL1, UBE2J1, TXNDC5, CD79A, WNT10A, TLR10, CPNE5, CD19, SEC24A, FCRL2, SSR1, SCFD1, BANK1, KLF6, TRAM2, KDM5D, JUN, ELL2, ALG5, VCPKMT, NGLY1, EDEM2, VPREB3, AMPD1, POU2AF1, TCL1A, TCF3, NLRP7, OSBPL10, TNFRSF17, SPIB, MANEA, QRSL1, HSPA13, TNFRSF13C, FCRLA, PNOC, SPATS2, MYDGF, LZTFL1, RPN1, BCL11A, CXCR5, STAP1, ERN1, BLK, NIBAN3, PDIA4, GPRC5D, FBH1

Column: GSMA_MS-Figure_4.xls-IRIS_gene_set-Dendritic_Cell
Caption: Excel workbook, Cheadle et al. – 2D GSMA asthma dataset versus IRIS gene lists - z score matrix for Figure 4
Genes (56): IFI6, POGLUT1, RAB9A, RAB30, TTYH2, CCL17, NR4A3, EHD4, USP18, MMP12, RASSF4, SLC27A3, CXCL11, SLCO5A1, CD1B, GGTA1, CHST7, HLA-DRB4, HMG20B, UBD, PDCD1LG2, TRAFD1, ARHGAP22, ABTB2, IFIT1, NT5C3A, CD1E, N4BP2L1, NFXL1, FSCN1, HMOX1, CBR3, IFIH1, SPRED2, H6PD, DCANP1, OAS1, NAGPA, BLOC1S6, ALOX15, TBC1D13, NECTIN2, CD86, NUB1, MX1, CNOT10, MOB1B, GRSF1, CLIC2, CRLF2, NUP62, HLA-DRB3, SRGAP2, CD1A, ADAM12, CCL13

Column: GSMA_MS-Figure_4.xls-IRIS_gene_set-Lymphocyte
Caption: Excel workbook, Cheadle et al. – 2D GSMA asthma dataset versus IRIS gene lists - z score matrix for Figure 4
Genes (192): CD247, IL2RB, PRKX, ADGRG5, PTPRCAP, ZNF367, FCMR, TCF3, GPR18, GPR174, LIF, BTN3A3, SP100, PTPN7, DEFA4, TRA, CDK6, NOP58, GIMAP5, KIR2DL1, CD7, GTPBP4, RIOK1, TNFRSF18, ITGB7, SYNE2, PHF19, PTGDR, ARPC5L, RASA2, CDT1, SH2D2A, MRTO4, MCM6, TIFA, TCF19, CBLB, MCOLN1, BTLA, MCM2, BUD23, BCL11B, DUT, S1PR5, IKZF3, PRKCH, ZAP70, PCNA, ZNF101, BTN3A2, STIP1, CEP128, DDX21, GZMM, CD160, MAP4K1, CDC25B, IFI16, P2RX5, CCDC167, SMC2, IFNG, CD2, SSR1, GNLY, FANCD2, CISH, PRF1, HAUS6, ITK, LCK, TMC6, KLRC3, CENPK, CCDC88C, LY9, IL32, BATF, ICAM2, PPP1R2, PAPOLA, PCLAF, TBX21, CD69, RPIA, PTTG1, GZMH, SERBP1, KLRC4, NUSAP1, CHST12, SYNRG, CARD11, BHLHE40, GZMA, ANP32E, CD96, PRKCQ, ZC3HAV1, GNG2, DNAJC1, ATAD2, FCRL3, RRM2, UHRF1, RACGAP1, PRSS1, PIM2, RPA3, SRSF2, ITPKB, CCND2, MAD2L1, DIP2A, MCM10, CKS2, FEN1, PPP4R3A, XCL1, PRDM2, PDK1, HELLS, PASK, SLC7A5, BACH2, RASGRP2, KLRG1, AIM2, CHEK1, GLCCI1, ZBP1, EPC1, KIF2C, SNRPA1, RFC4, ARL4C, GZMB, ASXL1, STT3A, CENPH, BUB3, SP4, SDF2L1, KLF12, CBX3, MCM7, SAMD3, RNF125, TAF4B, NKG7, NFATC3, RORA, LTA, C1QBP, POLR1B, KLRB1, XCL2, EOMES, TYMS, MYBL1, PTPN4, APOBEC3F, STAT4, NUDT21, NCR3, GMPPB, NDFIP2, SOS1, CD27, SMC4, MGAT2, NIFK, NLRC3, FBXO5, SGO2, FUS, KLRD1, FASLG, TOP2A, TRMT6, APOBEC3A, PA2G4, CTSW, LYAR, SUN2, WDR4, PAICS, HMGB1, ATM, DKC1, TMC8, MED23

Column: GSMA_MS-Figure_4.xls-IRIS_gene_set-Monocyte
Caption: Excel workbook, Cheadle et al. – 2D GSMA asthma dataset versus IRIS gene lists - z score matrix for Figure 4
Genes (71): BHLHE41, ATP13A3, CD1D, NPC1, CXCL3, IL3RA, PTX3, MMP14, TMEFF1, SLC31A1, CTSD, HBEGF, GSDME, EREG, ZP3, IRAK2, DUSP6, RPEL1, AP1S2, GPR84, PFKFB3, IL1RN, CASP1, IL1B, CLEC5A, SGPP2, MTF1, CXCL1, IER3, SNX9, CDK5RAP2, MS4A6A, IL36G, MPEG1, PLD3, PPBP, INPP5B, MMP1, SLC28A3, MMP9, SERPINB2, SLC3A2, PLD1, IL6, CTSL, SERPINB9, IL19, NRIP3, TCIRG1, CXCL5, KLF10, TFPI2, MMP19, ZFYVE16, PPIF, PLAUR, HS3ST3B1, PRAM1, CCRL2, SRC, SERPINB7, CCL24, VCAN, ZEB2, ASAP1, IL1A, GNA15, GJB2, IL24, CYBB, LRRFIP1

Column: GSMA_MS-Figure_4.xls-IRIS_gene_set-Multiple
Caption: Excel workbook, Cheadle et al. – 2D GSMA asthma dataset versus IRIS gene lists - z score matrix for Figure 4
Genes (626): GPATCH2L, MGAT2, FYN, GBP2, JAK3, MYO1F, BCL2L11, ARL2, SASH3, RLN3, WTAP, PTP4A2, LY75, GNB4, CUL1, PI3, DOCK2, BIRC3, SART3, BPTF, IER5, RELB, TNFRSF1B, KIF2A, KDM4B, SP110, FBXO6, CCT2, SH3GL3, DPH3, STAG2, TLE3, MBNL1, CD82, FGR, SELL, CXCL10, CASP8, JAM3, CDC50A, P2RY10, IKZF1, CXCL11, MEF2A, SLA, OSTM1, GTPBP3, ZC3H7A, PLXNC1, GGNBP2, TNFRSF9, MAP3K8, GLS, DNMT1, RASA2, DHX36, RAB24, CSGALNACT2, ST6GALNAC4, PARVG, ICAM3, OGA, CSNK1G1, PMS1, JAK1, RNF34, JUN, PLCG2, TAP1, CANX, USP10, FNDC3B, MARCKS, NDE1, TNFAIP6, TSC22D3, USP1, NIP7, ABI1, HCLS1, EFTUD2, TRAF3IP3, ACAP2, PDE4B, ZC3H15, SQSTM1, ST8SIA4, RAB30, LIMS1, SH3BP5, OAS2, BRIP1, MLEC, TLR10, SWAP70, PRG2, CCNL1, CLEC2B, FIGNL1, RGS1, CRLF3, IRAG2, CKLF, CD38, SLC2A3, SLAMF1, SEC14L1, QPCT, RIPOR2, ITGAL, CASP2, PIK3R5, WDR1, IFNAR2, ANP32A, ACAT2, CYTIP, GPR132, CDV3, TNFAIP3, ADCY7, SYK, YY1, THRAP3, BUB3, CAB39, ALG2, SYNCRIP, MAN2A1, USF3, IL7R, SAMSN1, CD48, CXCR4, IDS, CD83, P2RY8, RBL2, CASP3, CDC42SE2, PIP4K2A, RIN3, MRTO4, IL10RA, MYO1G, LPXN, MAF, SEMA4D, PTGER2, PREX1, FNBP1, MARCHF7, RUNX3, IFIT3, PIK3CG, USP15, ITGAM, CD84, TRA2A, STK38, HIPK2, ZNF267, SSR3, CD1C, NAGA, IRF7, CORO1A, IL16, PXN, CHST15, SINHCAF, GIMAP1, FYB1, DOCK10, HCST, CHST11, PRDM1, RASA3, CX3CR1, IFRD1, WIPF1, ZNRF2, SNAP23, CYTH1, CNOT6L, PLEK, RAP2B, ITGA4, PPP1R18, CHORDC1, BCL2, TNF, SERPINB9, TANK, PTPN1, ZMAT3, SMNDC1, IL2RA, RYBP, SGPP2, EIF1, CBL, CDK6, FAS, RBM17, IL18RAP, MNDA, BMAL2, OSM, MSC, NCOA3, HLA-DRB3, USO1, INCENP, FABP5, RSAD2, TGOLN2, CCL3, BCL6, NETO2, MAFF, BLOC1S4, RAP2C, RCBTB2, PPHLN1, IFI35, CMTM8, TIGAR, MRPS10, RASGRP2, UPP1, PDXK, CXCL8, TMED9, APBB1IP, NIPBL, MS4A6A, SYNRG, SRSF1, RUBCNL, LILRB3, SNX2, CSF2, SMARCA2, G6PD, BRD2, CKAP4, SLC7A1, BTN3A2, NMI, RASSF5, TGFA, LRP10, DDX39A, SMCR8, AGPS, ZNRF1, FCGR2B, RAB37, STIP1, PIM1, KDM5A, PRPF40A, LY96, GTF2A1, BIN2, ANP32E, HLA-DPA1, GPR68, SLC25A40, CD52, IFIT2, STK17B, USP16, UCP2, GNG2, RBBP4, CCL1, WAS, TPP1, VASP, IRF5, MBD2, ARF6, BCL11A, SLC26A11, FMNL1, CD164, TNFAIP8, THEMIS2, TRMT6, LYN, PRRC2C, CYSLTR1, CTSS, DNTTIP2, IL23A, TGFB1, TRPV2, TFRC, MAFB, MBD4, KPNA2, STK26, DAPP1, CALHM6, ISG20, GLIPR1, OAS3, RASGRP1, RAPGEF6, IQGAP1, CSK, CD58, TOR3A, HNRNPC, TRIM38, GLIPR2, IFI44, IGF2R, TNFRSF4, SF1, FDX1, CD40, ZBTB1, NECTIN4, CCL8, MACROH2A1, ACTR2, IL4R, SH2B3, MSN, MS4A7, LRRFIP1, DEDD2, NUP58, CCR5, PTPRC, DNAH3, SNX20, SMC1A, GMIP, STK17A, CCL20, STK10, MCOLN2, CCR7, TFEC, STX11, ZNF217, GIMAP2, KCTD20, SCD5, LCP2, BATF3, POLE3, AKNA, UBXN4, AKAP13, CFLAR, NCF1, ZFP36L2, RBMS1, IRF2, MCL1, CRTAM, SLAMF7, MOB3A, NSD3, TARDBP, GNAS, HNRNPR, RFTN1, DDX17, MYH9, IRF1, MCM5, LST1, YPEL5, NAV1, MX2, SFMBT2, MEFV, UBE2J1, LAT, SET, DDHD1, SRSF2, PTBP3, CD74, SPDYE1, NR3C1, SLC25A16, LTB4R, NFATC3, HLA-A, UHMK1, TBL1X, MTHFD2, SLC25A37, INIP, USP3, CXCL9, KBTBD2, SNRPA1, DNAJC3, G2E3, MAP3K4, FOXN2, SLC16A6, MBD6, IFI44L, LIPK, UBE2F, LITAF, IL4I1, ACAP1, COTL1, RNF149, TRAF1, SSH1, NLRC5, SCAF11, ASF1B, SYTL3, FCER1A, ARPC5, LAPTM5, TAP2, ARHGAP9, FCGR2A, IL17RA, EDEM3, SPIB, PPP1R2, LTB, FXYD5, EVL, TDP1, ILF2, CSF1, CCNY, PGK1, CDKN2D, INPP5D, SSH2, NCKAP1L, SRP72, BLOC1S6, NMT1, PTPN22, CD300A, STAT1, BAZ1A, NCF2, LRRC8C, SRRM2, CD44, RAPGEF1, NAGK, NIN, GPR171, IRF8, TRIB1, RALA, STK4, POFUT4, KMT2C, IFI16, LRRN4, CD37, DUSP4, CSF2RB, MMP25, GIMAP7, PAK2, ADAM19, PELI1, CCL4, FLI1, MFNG, SIAH2, MIF4GD, SMG1, RRP1B, TRIM69, GRB2, STAT5A, FGD3, LUC7L2, UBN1, TNIP3, MAPKAP1, MBP, ADAM8, IL21R, TRADD, SAMHD1, GPANK1, RNASE6, CST7, XPO5, GPR65, DEFA3, TNFSF8, CAMP, MED30, CD55, ARRB2, CDC5L, SKAP2, IL2RG, PMAIP1, PABPC1, RUNX2, TSEN15, CYRIB, KCNK6, HLA-DOB, FERMT3, SOCS1, RASGRP3, ZCCHC2, HMGB2, REL, M6PR, ANKRD13A, MTDH, LAT2, CD53, NLRP12, BACH1, CBX5, RGL4, C21orf91, ACTR3, TBL1XR1, RBM39, KRAS, YWHAB, CDC42, DENR, HAVCR1, APOBEC3G, DEF6, NUP153, DYNC1H1, HIPK1, IL27RA, SLC15A4, CR1L, NUS1, YME1L1, DCUN1D1, ALOX5, LSP1, KBTBD8, DENND1B, TUT7, ARHGAP15, RAC2, MOB1A, CCR2, SLCO3A1, CCR1, GBP1, NFKB1, SUPT16H, KLHL6, HNRNPD, PTPN6, RNASET2, PSMD11, CLEC2D, CYTH4, NSMAF, SLC44A1, CELF2, RAP1A, PRMT2, SLC2A14, LILRB1, H2AZ1, DOCK8, HERC5, ARHGAP25, RGS19, PRICKLE1, TM6SF1, ALYREF, CTSC, GBP5, IRF4, CYLD, MIS18BP1, NOTCH4, KPNB1, RHOH, CAP1, PSMB2, ITGB2, NCK1, C1D, ADA2, OSBPL8, NKTR, ZNF207, CYBA, GSPT1, EXOSC3, CCL5, PIK3CD, SELPLG, CHST2, HSP90AA1, PIAS1, FLOT2, XAF1, CDC42SE1, LFNG, LCP1, HAUS5, MYLIP, HECA, C11orf21, TRERF1

Column: GSMA_MS-Figure_4.xls-IRIS_gene_set-Myeloid
Caption: Excel workbook, Cheadle et al. – 2D GSMA asthma dataset versus IRIS gene lists - z score matrix for Figure 4
Genes (257): SLC31A2, ATP2B1, RNASE2, PISD, CEP170, DOCK5, CCL22, TGFBI, RHOG, CHI3L1, TMEM138, RIT1, SLAMF8, SLC16A3, ICOSLG, PTGS2, IFITM1, LILRA1, AIF1, TBXAS1, MEGF9, GMFB, NFKBID, LACTB, ITGAX, TLR4, RNF24, RASAL2, NPL, UGCG, GRAMD1A, CCL19, HSPA6, RNF13, ARAP1, CREB5, PTPRE, STAB1, ZDHHC18, RASGRP4, ACP5, EBI3, TREM1, P2RY13, UBE2D1, INHBA, DPYD, LILRB3, RRAGC, CTSB, PILRA, ZEB2, TNFSF13B, PI4K2A, KIAA0930, FGL2, EMILIN2, OGFRL1, CLEC7A, BANP, THEMIS2, BCL2A1, RALGAPA1, NAMPT, NFAM1, SLC7A11, SLC11A1, FEZ2, DPEP2, RASSF4, NEK6, PTPRO, SPRED1, SCO2, PTAFR, OSBPL11, CYP1B1, RSAD2, RASSF2, TNFAIP2, PTEN, KCNJ2, CD86, ADAM17, S100A9, CYBB, BLVRA, ABHD2, AP2S1, TRIM25, PPM1F, ZNF467, IL15, ARHGAP18, NAIP, RCBTB2, CAPG, CSF2RA, PLXDC2, TNIP1, FPR3, USP15, ADAP2, DCSTAMP, LILRB2, TLR1, CSF3R, SYT11, WNT5A, HCK, SPI1, CD40, ADORA2A, SLC6A6, CD274, CAMK1D, TMED7, SKAP2, IFNGR1, SLC36A4, GCA, ATP6V1A, GNS, TET2, RAB10, FRAT1, SLC2A6, IRF5, RPS27L, CREG1, TALDO1, SLC15A3, BID, CPM, TXNRD1, IDO1, FLVCR2, PGD, FCGR2A, CERT1, DAPP1, JMJD1C, CTSZ, C5AR1, NSMAF, BCL6, EHD4, ASAP1, ATG7, GSN, OAZ2, ABCC1, ATP6V1C1, CSTA, PICALM, ATXN1, FPR1, RDX, RARA, WTAP, CPVL, FCAR, ETV6, RGS18, GM2A, GLA, ACER3, HK3, HPSE, IL12B, FCN1, GNG10, NUMB, P2RX7, TLR2, SRXN1, RELT, TRAF1, NFE2, IFIT2, ABL2, TREM2, BLTP3A, SNX11, GRINA, HCAR3, COP1, SGK3, CLN8, CORO1C, TLR8, ADGRE2, ARHGAP26, LILRB1, NINJ1, CKLF, STXBP2, DDX41, PLA2G7, RASSF3, IL13RA1, CFP, KCTD12, SLC38A6, TNFAIP6, ZNF620, CLEC4A, CD58, S100A12, RNF149, NIBAN1, CSF1R, NRP2, FNDC3B, ST3GAL1, CD80, APOBEC3A, SLC11A2, LYSET, AIFM2, PRRG4, AMPD3, CXCL8, IGSF6, METTL9, REL, RIPK2, JAML, NUP214, PITPNA, TFEC, GNRH1, CDKN1A, VSIR, PLEKHB2, WDFY1, NRP1, SLC49A4, UNC93B1, LAMP1, IL17RA, ITGB8, FYB1, SGPP2, SOD2, C9orf72, ZRSR2, NRBF2, DSE, IL6R, CLEC4E, TM2D2, SOAT1, KYNU, PPT1, FPR2, TIMP2

Column: GSMA_MS-Figure_4.xls-IRIS_gene_set-Neutrophil
Caption: Excel workbook, Cheadle et al. – 2D GSMA asthma dataset versus IRIS gene lists - z score matrix for Figure 4
Genes (35): CLC, SEC14L1, CDA, CREB5, CTBS, FRAT2, MBOAT7, FPR2, FCGR2B, RNF141, AMPD2, NCF4, STX3, NRBF2, TSPAN16, TSEN34, GPR27, FFAR2, CMTM2, FAM53C, ABTB1, RALB, PHC2, VMP1, CXCR2, VNN2, FCGR3B, PROK2, MPPE1, SLC25A37, KRT23, HSPA6, MSRB1, CCR3, XPO6

Column: GSMA_MS-Figure_4.xls-IRIS_gene_set-NK_Cell
Caption: Excel workbook, Cheadle et al. – 2D GSMA asthma dataset versus IRIS gene lists - z score matrix for Figure 4
Genes (16): KLRF1, CD244, TGFBR1, KIR3DL1, CLIC3, CHST12, KIR3DS1, KIR2DS5, PTGDR, KIR2DL4, KIR2DL2, YPEL1, KIR2DS2, KIR2DL1, KIR3DL2, IVNS1ABP

Column: GSMA_MS-Figure_4.xls-IRIS_gene_set-T_Cell
Caption: Excel workbook, Cheadle et al. – 2D GSMA asthma dataset versus IRIS gene lists - z score matrix for Figure 4
Genes (66): GZMK, MIS18A, ZBED2, NUF2, KIF14, PRC1, LAG3, RRM1, TPX2, ZWINT, LDLRAP1, DHX33, PAICS, UBE2T, UBE2S, CD5, CD8A, TRAT1, MELK, EGLN3, TOP2A, HDGFL3, CD6, IL9, BCL11B, AURKA, TRIM59, H2AX, TRA, CD3E, CTLA4, HMMR, NSMCE3, HAUS1, TCF7, GPR15, ICOS, MTHFD1L, MKI67, CPO, CCNB2, DNAJB1, DEPDC1, UBE2C, CD3D, CCNB1, CDCA2, CDCA5, CD8B, CD3G, NDFIP2, ATAD2, LRRN3, ZNRF1, ASPM, DGKA, CCNA2, CAMK4, DUSP2, CXCR6, LEPROTL1, IL22, INPP4B, LEF1, IL17F, MTFR2

Column: GSMA_MS-Figure_6.xls-Fig_6A_stability_reg_genes-Gene
Caption: Excel workbook, Cheadle et al. – Stability-regulated genes
Genes (213): GRM3, SQSTM1, CSNK1G2, ABCF1, PPP3CC, PASK, ENTPD6, MSMB, GSR, CDC25C, CGRRF1, CDK5, RPA2, CD34, HMGCS2, PPP2R5C, FMO5, BGN, G3BP2, CXCL13, PPP2R2B, CD8A, CRHR1, PAPSS2, RAB5A, POU3F2, PPIF, RECQL4, CDC7, SOD2, VRK1, PIK3CA, DDX52, CRYBB1, ITSN2, CSF1R, TYMS, ITPKB, JUN, COL3A1, PPP2CB, TRAF1, NAIP, IGFBP3, TGFB1I1, ZFYVE9, COX7C, TNXB, PI4KB, NR3C1, RPS6KB1, ADH1B, NMI, MUC2, MBP, DPYS, IRF8, NT5M, SPINT2, FGG, RAD18, RAB40A, ACVRL1, CYP11A1, PENK, NGFR, FLT4, BRAF, CKB, IL10, PPP1R7, PTGES3, LTA, NDUFA1, HSPB1, NKX2-1, CAMK2D, ARHGEF11, KCNQ2, RGS4, DDR1, SLC10A1, MAP2K1, RAB2A, ACVR1B, PTGS2, PAPSS1, TPP2, AGTR1, EDN1, RAB21, CSF2, HTR6, EPOR, E2F4, BIRC5, NEK4, IGFBP5, SLC25A12, PRKAG2, CASP10, TP53BP2, IL11RA, PI4KA, ZMYND8, MPG, NFIC, CALU, SLC26A3, SLC67A1, AP1S2, NET1, CYP2C9, PRKAG1, EDNRA, EPHB1, IGF1R, DYRK4, PSMA2, LUM, FDX1, PRSS2, TANK, HLA-DQA1, CHRNE, BCL2L2, TCF15, HBEGF, TNFRSF10B, MAPK8, CCR1, IFIT1, IL1B, MAPKAPK2, RAB6A, MYLK, ATP5PF, PTPRO, FBN1, KLRK1, HSF4, RRAGB, ME2, FGFR4, FGFR1, CCR5, CYP2C8, PSTPIP1, PTPRN2, CHL1, GTF2E2, PRKAR1B, TNFSF4, STAT3, RAB11B, MAOA, ITPR3, E2F1, CTNNA2, VAMP2, GAD2, CHD1, MMP13, CYP2B6, PDGFB, EIF5, PAPPA, GPI, MME, INPP4B, FBLN2, MAP2K6, PHLPP1, TACR2, CD180, PSEN1, GTPBP1, ADGRE1, RAB31, ANXA5, GRP, TNFSF10, ECHS1, MX2, IGFBP6, AKAP13, GRIA2, KCNJ8, CYP2J2, UBE2C, TNFRSF10C, SLBP, PFN1, XRCC4, EPS8L2, MYBBP1A, PPP2R2C, HSP90AB1, TNFRSF10D, ARAF, PSMD7, RNF5, RYK, FOXJ1, IRAK1, YARS1, FOXK2, IL6, RAF1, SST, ATP6V1C1, PLCG2, TRIP10
